Source: Rummagene, which extracts columns of genes from supplementary tables. Genes are given as human symbols even where the study used another organism, and not in the table's order.

Genes (23): ATAD2B BMS1 CSNK2B DKC1 FCF1 GNL2 GNL3 HEATR1 MPHOSPH10 NAT10 NHP2 NMD3 NOP58 RBM28 RCL1 RIOK2 RPP25 UTP15 UTP4 WDR3 WDR36 WDR43 WDR75
Column: oncotarget-08-96588-s006.xls-ko4360-Symble; oncotarget-08-96588-s006.xls-ko03008-Symble
Caption: up-regulated and down-regulated DEGs in most enriched pathways were shown in Figure 5C and **Supplementary File 5**

Genes (35): ACBD7 ACOX3 ACSBG1 ACSL5 ADIPOQ ANGPTL3 C1QL4 C1QTNF1 C1QTNF2 C1QTNF3 C1QTNF5 C1QTNF6 C1QTNF7 COL8A1 COL8A2 CPT1C CRABP2 CYP27A1 FADS2 FGGY MMP1 OLR1 PCK1 PLIN1 PLIN2 PODNL1 PPARA PPARG SCP2 SLC27A1 SLC27A2 SLC27A4 SLC60A1 SORBS1 UBC
Column: oncotarget-08-96588-s006.xls-ko03320-Symble
Caption: up-regulated and down-regulated DEGs in most enriched pathways were shown in Figure 5C and **Supplementary File 5**

Genes (43): ADCY3 ADCY5 ADGRV1 ADORA1 ADRA1B AGTR1 AIF1L ARHGAP21 ATP1A4 ATP1B1 ATP1B3 ATP2B3 BDKRB2 CALML6 CALN1 CAPSL CHN2 CIB2 CREB3L1 CREB5 EFCAB6 IRS4 MAPK3 MEF2C MYLK NEXN NFAT5 NFATC2 NFATC4 NOS3 PDE3A PDE3B PIK3CD PIK3R6 PLCB4 PLN PPP1R12A PRKG2 RASGEF1C SPATA21 TESC TRPC6 VDAC2
Column: oncotarget-08-96588-s006.xls-ko04022-Symble
Caption: up-regulated and down-regulated DEGs in most enriched pathways were shown in Figure 5C and **Supplementary File 5**

Genes (79): ANGPT2 ANGPTL1 ANGPTL6 ARHGAP21 BCL2L10 CCND3 CDK6 CFAP74 CHN2 COL11A1 COL1A2 COL3A1 COL4A6 COL5A1 COL5A3 COL6A1 COL6A2 CPNE8 CREB3L1 CREB5 CRELD1 DDIT4 EFNA1 EFNA3 EFNA4 EPOR FGF18 FGF2 FGF9 FGL2 FLT1 FN1 FOXO3 FRMPD1 GNG8 IGF1 IL2RG IL4R ITGA1 ITGA11 ITGA2 ITGA8 ITGB3 ITGB8 KDR KIT KRAS LAMA4 LPAR6 MAPK3 MCTP1 MDM2 MEGF8 MET MST1 MYB MYC NGFR NOS3 OSM OTOG PCK1 PDGFC PDGFD PIK3CD PIK3R6 PPP2CA PPP2R3A PRKAA1 PRL QTGAL RAC3 SCARF2 SHD TECTA TEKT1 TENM3 VEGFA VWF
Column: oncotarget-08-96588-s006.xls-ko04151-Symble
Caption: up-regulated and down-regulated DEGs in most enriched pathways were shown in Figure 5C and **Supplementary File 5**

Genes (39): ADCY3 ADCY5 ADGRV1 ADRA1B AGTR1 AIF1L ARHGAP21 ATP1A4 ATP1B1 ATP1B3 ATP2B3 CACHD1 CACNG5 CACNG6 CACNG7 CALML6 CALN1 CAMK2B CAPSL CHN2 CPNE8 CREB3L1 CREB5 EFCAB6 KCNE1 MAPK3 MCTP1 PIK3CD PIK3R6 PLCB4 PLN PPP1R1A PPP2CA PPP2R3A RAPGEFL1 SCN4B SCN7A SPATA21 TNNI3
Column: oncotarget-08-96588-s006.xls-ko04261-Symble
Caption: up-regulated and down-regulated DEGs in most enriched pathways were shown in Figure 5C and **Supplementary File 5**

Genes (59): ARHGAP44 CCND3 CEP83 CHN2 COL11A1 COL1A2 COL3A1 COL4A6 COL5A1 COL5A3 COL6A1 COL6A2 CPNE8 CRELD1 FERMT1 FLT1 FN1 FRMPD1 IGF1 ITGA1 ITGA11 ITGA2 ITGA8 ITGB3 ITGB8 KDR KRAS LAMA4 LIMS2 MAPK3 MAPK8 MCTP1 MEGF8 MET MST1 MYLK NEXN OTOG PAK5 PDGFC PDGFD PDLIM4 PIK3CD PIK3R6 PIP5K1B PIP5K1C PPFIA2 PPP1R12A RAC3 SCARF2 SCLT1 SHD STARD13 TECTA TENM3 TLN2 VAV2 VEGFA VWF
Column: oncotarget-08-96588-s006.xls-ko04510-Symble
Caption: up-regulated and down-regulated DEGs in most enriched pathways were shown in Figure 5C and **Supplementary File 5**

Genes (33): ADCY3 ADCY5 ARHGAP44 CHN2 COL11A1 COL1A2 COL3A1 COL5A1 COL5A3 FERMT1 GP9 ITGA2 ITGB3 MAPK3 MYLK NEXN NOS3 OTOG PIK3CD PIK3R6 PLCB4 PLEKHG5 PLEKHG6 PPP1R12A PRKCZ PRKG2 RASGEF1C SNAP25 STARD13 STIM1 TECTA TLN2 VWF
Column: oncotarget-08-96588-s006.xls-ko04611-Symble
Caption: up-regulated and down-regulated DEGs in most enriched pathways were shown in Figure 5C and **Supplementary File 5**

Genes (27): ADCY3 ADCY5 AIF1L CALML6 CALN1 CAMK2B CAPSL CPNE8 CREB3L1 DCT DVL2 EFCAB6 FZD2 KIT KRAS LEF1 MAPK3 MCTP1 PLCB4 POMC SPATA21 TCF7 TCF7L1 WNT5A WNT5B WNT7B WNT9A
Column: oncotarget-08-96588-s006.xls-ko04916-Symble
Caption: up-regulated and down-regulated DEGs in most enriched pathways were shown in Figure 5C and **Supplementary File 5**

Genes (27): ACSBG1 ACSL5 ADIPOQ C1QL4 C1QTNF1 C1QTNF2 C1QTNF3 C1QTNF5 C1QTNF6 C1QTNF7 COL8A1 COL8A2 CPT1C IRS4 LEPR MAPK8 NFKBIA NPY PAQR4 PAQR8 PCK1 POMC PPARA PPRC1 PRKAA1 PRKAG3 SLC2A1
Column: oncotarget-08-96588-s006.xls-ko04920-Symble
Caption: up-regulated and down-regulated DEGs in most enriched pathways were shown in Figure 5C and **Supplementary File 5**

Genes (20): ADIPOQ C1QL4 C1QTNF1 C1QTNF2 C1QTNF3 C1QTNF5 C1QTNF6 C1QTNF7 CACNA1G CHN2 COL8A1 COL8A2 HK1 HKDC1 IRS4 MAPK3 MAPK8 PIK3CD PIK3R6 USH1C
Column: oncotarget-08-96588-s006.xls-ko04930-Symble
Caption: up-regulated and down-regulated DEGs in most enriched pathways were shown in Figure 5C and **Supplementary File 5**

Genes (18): BAX C1QL4 C6 C8G C9 CPNE8 EGR1 HSPA1L HSPA2 HSPA8 IL1A LCN2 MAPK3 NOTCH4 RPAP3 SGTB SIGLEC15 TTC4
Column: oncotarget-08-96588-s006.xls-ko05020-Symble
Caption: up-regulated and down-regulated DEGs in most enriched pathways were shown in Figure 5C and **Supplementary File 5**

Genes (83): ADCY3 ADCY5 AGTR1 APC2 ARHGAP21 ARHGAP28 BAX BCL2L10 BDKRB2 BMP2 BOC CDK6 CFAP74 CHN2 COL4A6 CPNE8 CRELD1 CSF2RA CTNNAL1 CXCL12 DAPK2 DCC DEAF1 DVL2 ELOB ETS1 ETS2 FGF18 FGF2 FGF9 FN1 FRMPD1 FZD2 GLI2 GNG8 GSTA1 GSTO1 HIF1A IGF1 ITGA2 KIT KRAS LAMA4 LEF1 LPAR6 MAPK3 MAPK8 MCTP1 MDM2 MEGF8 MET MMP1 MMP2 MST1 MYC NFKBIA PAX8 PIK3CD PIK3R6 PLCB4 PLEKHG5 PLEKHG6 PPARG PTGER2 PTGER3 PTGS2 RAC3 RARB RGL3 SCARF2 SHD SLC2A1 STARD13 STAT5A TCF7 TCF7L1 TGFBR1 VEGFA WNT5A WNT5B WNT7B WNT9A ZBTB16
Column: oncotarget-08-96588-s006.xls-ko05200-Symble
Caption: up-regulated and down-regulated DEGs in most enriched pathways were shown in Figure 5C and **Supplementary File 5**

Genes (65): ANKRD1 ANKRD37 ANKRD49 CAMK2B CASKIN1 CD44 CEP83 CHN2 COL11A1 COL1A2 COL3A1 COL5A1 COL5A3 CPNE8 CTSL DCN FN1 FRMPD1 FZD2 GPC1 HIF1A HSPG2 IGF1 ITGA2 ITGB3 KANK3 KDR KRAS LIMS2 LUM LYVE1 MAPK3 MCTP1 MDM2 MET MMP2 MRAS MST1 MXRA5 MYC NANOG PDLIM4 PIK3CD PIK3R6 PLEKHG5 PLEKHG6 PPFIA2 PPP1R12A RAC3 SCLT1 SDC1 SHD TDRD12 TEKT1 TIAM1 TIAM2 TSPAN12 TSPAN13 TWIST2 VAV2 VEGFA WNT5A WNT5B WNT7B WNT9A
Column: oncotarget-08-96588-s006.xls-ko05205-Symble
Caption: up-regulated and down-regulated DEGs in most enriched pathways were shown in Figure 5C and **Supplementary File 5**

Genes (17): CHN2 HIF1A HK1 HKDC1 KIT KRAS LDHC MAPK3 MET MYC PFKL PGAM2 PIK3CD PIK3R6 SLC16A3 SLC1A5 SLC2A1
Column: oncotarget-08-96588-s006.xls-ko05230-Symble
Caption: up-regulated and down-regulated DEGs in most enriched pathways were shown in Figure 5C and **Supplementary File 5**

Genes (16): ADCY3 ADCY5 ADORA1 CHN2 IRS4 NPY PDE3A PDE3B PIK3CD PIK3R6 PLIN1 PLIN2 PRKG2 PTGER3 PTGS2 RASGEF1C
Column: oncotarget-08-96588-s006.xls-ko04923-Symble
Caption: up-regulated and down-regulated DEGs in most enriched pathways were shown in Figure 5C and **Supplementary File 5**

Genes (29): ARG1 C8G C9 CD14 CHN2 COL11A1 COL1A2 COL3A1 COL4A6 COL5A1 COL5A3 CPNE8 CXCL2 FCGBP FN1 FRMPD1 LAMA4 LCN2 MCTP1 MEGF8 PIK3CD PIK3R6 PLCB4 RAB5A SCARF2 SERPINB2 SERPINB9 SERPINI1 TECTA
Column: oncotarget-08-96588-s006.xls-ko05146-Symble
Caption: up-regulated and down-regulated DEGs in most enriched pathways were shown in Figure 5C and **Supplementary File 5**

Genes (55): ACOX3 ADCY3 ADCY5 ADCYAP1R1 ADORA1 AFDN AIF1L ATP1A4 ATP1B1 ATP1B3 ATP2B3 CALML6 CALN1 CAMK2B CAPSL CHN2 CREB3L1 CREB5 EFCAB6 FSHR GABBR1 GABBR2 GHRL GLI2 GRIA3 GRIN2D GRIN3B HCN4 MAPK3 MAPK8 NFAT5 NFATC2 NFATC4 NFKBIA NPY OXTR PDE3A PDE3B PIK3CD PIK3R6 PLN PPARA PPP1R12A PPP1R1B PTGER2 PTGER3 RAC3 RAPGEFL1 SLC60A1 SPATA21 SSTR2 TIAM1 TIAM2 TNNI3 VAV2
Column: oncotarget-08-96588-s006.xls-ko04024-Symble
Caption: up-regulated and down-regulated DEGs in most enriched pathways were shown in Figure 5C and **Supplementary File 5**

Genes (33): CD44 COL11A1 COL1A2 COL3A1 COL4A6 COL5A1 COL5A3 COL6A1 COL6A2 EGFL6 FN1 GP9 HSPG2 ITGA1 ITGA11 ITGA2 ITGA8 ITGB3 ITGB8 LAMA4 LYVE1 MEGF8 MXRA5 OTOG SCARF2 SDC1 SPINK2 SPINK5 SV2B SV2C TECTA TENM3 VWF
Column: oncotarget-08-96588-s006.xls-ko04512-Symble
Caption: up-regulated and down-regulated DEGs in most enriched pathways were shown in Figure 5C and **Supplementary File 5**

Genes (1609): A2ML1 AACS AAMDC AASS ABAT ABCA4 ABCA9 ABCB9 ABCG1 ABHD4 ABLIM1 ACAT2 ACBD3 ACBD7 ACHE ACKR1 ACKR2 ACKR4 ACOT4 ACOT6 ACOX3 ACP4 ACSBG1 ACSF2 ACSF3 ACSS2 ACSS3 ACTA2 ACTL6B ACVR2B ADAM12 ADAM15 ADAM19 ADAMTS13 ADAMTS14 ADAMTS15 ADAMTS2 ADAMTS7 ADAMTS8 ADAMTS9 ADAMTSL3 ADAMTSL5 ADAP1 ADARB2 ADCY3 ADCY5 ADCYAP1R1 ADD1 ADD2 ADD3 ADGRA2 ADGRB2 ADGRD1 ADGRF5 ADGRG5 ADGRL1 ADGRV1 ADHFE1 ADIG ADIPOQ ADM2 ADORA1 ADRA1B ADSS1 AEBP1 AFDN AGA AGT AGTR1 AGTRAP AHCYL2 AIF1L AIFM2 AIP AK1 AK4 AKAP6 AKR1C1 AKR1C4 ALDH1L1 ALDH2 ALDH3A1 ALDH3B1 ALDOC ALS2CL AMACR AMHR2 AMIGO1 AMPH AMT ANG ANGEL1 ANGPTL6 ANKMY1 ANKRD1 ANKRD13D ANKRD31 ANKRD37 ANKRD44 ANKRD9 ANKS6 ANO3 ANPEP ANTKMT AP3M2 APC2 APLN APLP1 APLP2 APOD APOE AQP3 ARHGAP44 ARHGAP8 ARHGEF16 ARHGEF19 ARHGEF26 ARHGEF9 ARL4A ARL4D ARL9 ARMCX6 ARSA ARSD ARSK ARSL ARX ASB4 ASIC1 ASL ASPHD1 ASPNAT ATG5 ATG9B ATP1A4 ATP2B3 ATP4A ATP5MF ATP5MK ATP6AP1 ATP6V0E2 ATP7B ATP9A AVEN AZGP1 B3GALNT1 B3GALT4 B3GAT1 B3GNT3 B4GALT6 B9D2 BAHCC1 BAIAP2 BAIAP3 BAX BBS10 BCAM BCAS4 BCKDHA BCL11B BCL2L10 BCL2L11 BCL9L BDH1 BDKRB2 BEX3 BHLHE41 BICDL1 BMPR1B BNIP3 BOC BOLA1 BORCS6 BPI BRSK1 BST1 BTBD19 BTG1 BTNL9 C1QL4 C1QTNF1 C1QTNF12 C1QTNF2 C1QTNF3 C1QTNF5 C1QTNF6 C1QTNF7 C1RL C2CD4A C5AR2 C8G CA11 CA12 CA3 CA8 CABLES1 CACFD1 CACNA1G CACNG5 CACNG6 CACNG7 CADM1 CALCOCO1 CALML6 CALN1 CALR3 CAMK2B CAMK2N2 CAMSAP3 CAPN11 CAPN5 CAPSL CARD14 CARHSP1 CARMIL3 CARS2 CASKIN1 CASQ1 CASR CASZ1 CAVIN3 CBR4 CBX4 CBX7 CCDC116 CCDC13 CCDC136 CCDC159 CCDC175 CCDC24 CCDC30 CCDC33 CCDC57 CCDC71L CCDC8 CCDC85B CCL19 CCL21 CCN5 CCND3 CCNL2 CCPG1 CCR10 CCR4 CD14 CD34 CD38 CD59 CD83 CD99L2 CDC123 CDC25A CDC42BPG CDC42EP4 CDC42EP5 CDCA5 CDCP1 CDH11 CDH20 CDH23 CDH7 CDK6 CDKN2D CDPF1 CDYL2 CEBPB CEBPD CEL CELSR1 CELSR3 CEND1 CEP170B CERCAM CERS4 CERT1 CFAP100 CFAP263 CFAP44 CFAP46 CFAP69 CFAP74 CFAP91 CFAP99 CFD CGNL1 CHCHD10 CHCHD6 CHD5 CHDH CHGB CHRD CHRNB4 CHST12 CHST13 CHST2 CHST9 CIB2 CIDEC CISD2 CITED1 CLDN11 CLDN19 CLDN4 CLDN5 CLEC11A CLEC14A CLEC1A CLIC5 CLIC6 CLMP CLN8 CLSTN3 CMC4 CNN1 CNTN1 CNTN3 COL11A1 COL14A1 COL16A1 COL1A2 COL3A1 COL4A6 COL5A1 COL5A3 COL6A1 COL6A2 COL8A1 COL8A2 COL9A1 COLQ COPS9 COQ3 COQ8A CORIN CORO6 COX6C COX7A1 CPE CPLANE2 CPLX1 CPNE8 CPSF4 CPT1C CPTP CPVL CPXM1 CRABP2 CRACDL CRADD CREB3L1 CRELD1 CRHR1 CRISPLD1 CRMP1 CRPPA CRTAC1 CSDC2 CSRP1 CTF1 CTHRC1 CTSL CTTNBP2 CTU1 CUEDC1 CX3CL1 CXCL12 CYB561 CYP11A1 CYP27A1 CYP39A1 CYP51A1 DACT3 DAPK2 DAPP1 DAW1 DBNDD1 DBNDD2 DCAF5 DCAKD DCC DCN DCT DCX DDIT4 DDR1 DDT DEAF1 DEF8 DEFB1 DEGS2 DES DGAT1 DGAT2 DHCR24 DHDH DHRS1 DHRS13 DHRS3 DHRS4 DIPK1B DISP2 DISP3 DLG4 DLG5 DLL3 DLX5 DMBT1 DMKN DNAAF11 DNAAF3 DNAH2 DNAH5 DNAH7 DNAH8 DNAL1 DNM1 DPEP2 DPM3 DPP4 DPP6 DPT DPYSL4 DRC12 DRP2 DUOX1 DUOX2 DUOXA1 DUOXA2 DUSP1 DUSP15 DUSP19 DUSP23 DUSP28 DVL2 DYNC2I2 DYNLL2 EBF4 EBP ECE2 ECHDC2 ECHDC3 EDA EEPD1 EFCAB6 EFEMP2 EFNA1 EFNA3 EFNA4 EFNB3 EFR3B EGFL6 EGFL7 ELANE ELAPOR1 ELOB EMC10 EMC7 EMC9 EMID1 EMILIN1 EMILIN3 ENDOG ENHO ENO2 ENPP5 ENPP6 EPB41L5 EPDR1 EPHA7 EPHB2 EPHB3 EPHB6 EPM2A EPOR EPS8L1 EPYC ERI3 ERMP1 ETV6 EVC2 EXD2 EXD3 EXOSC6 EXTL1 F11R FAAH FADS2 FADS6 FAIM2 FAM131A FAM131B FAM168A FAM171A2 FAM174B FAM178B FAM181B FAM20C FAM217B FAM234A FAM78A FAM78B FAM89A FAM89B FAP FAU FBLN7 FBN1 FBP1 FBXL16 FBXL19 FBXL20 FBXL8 FBXO15 FBXO2 FBXO32 FBXO41 FBXO44 FBXW12 FBXW4 FCGBP FCHSD1 FCSK FDFT1 FDPS FDX1 FDXR FFAR3 FGF9 FGGY FGL2 FHAD1 FHL3 FIZ1 FKBP2 FLYWCH1 FLYWCH2 FMO1 FMO5 FMOD FN1 FN3K FN3KRP FNDC4 FOSL2 FOXL2 FOXO3 FOXO4 FREM1 FRMD1 FRMPD1 FRZB FSCN2 FSD1 FSHR FUOM FUT1 FZD2 G0S2 GAA GABARAPL1 GABBR1 GABBR2 GABRB2 GABRP GADD45G GALK1 GALM GALNS GALNT12 GALNT14 GALNT15 GALNT16 GALNT17 GAMT GAN GANC GARIN5A GAS1 GAS6 GAS7 GASK1A GCA GCHFR GCKR GCLC GCNT1 GDF11 GET4 GFRA2 GGACT GGH GGN GGT1 GGT5 GGT7 GLRX5 GLT8D2 GMFB GNG8 GNS GP9 GPC1 GPC2 GPLD1 GPR153 GPR162 GPR32 GPR85 GPRASP2 GPT GPX3 GRIA3 GRID1 GRIN2D GRIN3B GRK4 GSDME GSTA1 GSTZ1 GTSE1 GTSF1 GUSB GXYLT2 H2BC5 H3-3A HAGHL HAP1 HAPLN3 HBB HBQ1 HCN3 HCRTR1 HCST HDAC11 HDC HERC2 HES6 HHAT HK1 HKDC1 HMG20B HMGCLL1 HOGA1 HOOK2 HP HPCAL4 HPX HS6ST1 HSBP1L1 HSD11B2 HSD17B1 HSD17B14 HSPA1L HSPA2 HSPB3 HSPB6 HSPG2 HTRA1 HTRA3 HYI ICAM3 ID1 ID4 IDI1 IFI27L2 IFIT2 IFT140 IFT27 IGF1 IGF2BP2 IGFBP4 IGFBP5 IGFBP7 IGLON5 IGSF1 IGSF8 IL1RAP IL33 IL4R INAFM1 INHBB INHBE INO80B INPP5J IRF2BP1 IRS4 IRX3 ISLR ISLR2 ISM1 ISOC2 ITGA1 ITGA11 ITGA8 ITGB3 ITM2C IVD IZUMO4 JAG2 JAKMIP1 JAKMIP2 JCHAIN JDP2 JPH4 KALRN KANK3 KASH5 KAT2B KBTBD11 KCNA7 KCNB1 KCNC3 KCND1 KCNE1 KCNE2 KCNE4 KCNG2 KCNH2 KCNJ4 KCNJ5 KCNK3 KCNN1 KCTD17 KCTD7 KDF1 KHK KIAA0513 KIAA0930 KIAA1210 KIAA1217 KIAA1755 KIF12 KIF14 KIF16B KIF1A KIF21B KIF26B KIF5C KIFC2 KLF10 KLF11 KLF13 KLF15 KLF9 KLHDC3 KLHDC8B KLHDC9 KLHL31 KRT19 KSR1 L1CAM L3MBTL1 LAD1 LAMA4 LAMTOR4 LCN2 LCT LDHD LEMD2 LENG9 LFNG LGALS1 LGALS12 LHB LHCGR LIMCH1 LIMK2 LIMS2 LIN7B LIPG LMNTD2 LMTK1 LMTK3 LOX LOXL1 LOXL3 LOXL4 LRATD1 LRP1 LRP11 LRP2BP LRP3 LRPAP1 LRRC1 LRRC10B LRRC17 LRRC24 LRRC32 LRRC56 LRRC75A LRRC75B LRRK1 LRRN3 LRRN4CL LSM1 LSS LTB LTBP3 LTBP4 LUM LURAP1 LYVE1 LZTS1 MACROD1 MAD2L2 MAGI2 MAGIX MAN2A2 MAN2B1 MAP1LC3A MAP3K10 MAP3K6 MAP4K2 MAPK4 MAPK8IP3 MATN4 MCRIP2 MCTP1 MDH1 MEGF6 MEGF8 MELTF MEPCE MESP1 MESP2 METTL25 METTL27 MFAP2 MFAP5 MFSD6L MGARP MGMT MGP MIB2 MICOS10 MID1IP1 MIMS2 MLIP MLXIPL MMP15 MMP17 MMP2 MMP23B MN1 MOGAT1 MOGAT2 MOK MORC4 MPG MPND MPP2 MPP3 MPST MRAS MRC2 MROH1 MROH7 MROH8 MRPL33 MRPS23 MRPS6 MST1 MST1R MT1A MTCH1 MTCL3 MTHFD2L MTHFR MXD3 MXD4 MXRA5 MXRA8 MYBPC3 MYCN MYH7 MYLIP MYLK MYLK4 MYO18B MYO5B MYOC MYOM1 MYPOP MYRF NADK2 NAGLU NANOS1 NARF NAXD NBL1 NCALD NCCRP1 NDFIP1 NDUFA1 NDUFA2 NDUFA3 NDUFA7 NDUFB2 NDUFC1 NDUFC2 NECAB3 NECTIN1 NEIL2 NEIL3 NEK6 NEU1 NEU3 NEURL1B NEURL2 NFASC NFATC4 NFYA NGFR NHSL1 NID2 NIPAL2 NKX2-8 NKX3-2 NLGN2 NLGN3 NME4 NMNAT2 NMNAT3 NMRK1 NOS1AP NOS3 NOTCH4 NOVA2 NOX4 NOXA1 NOXO1 NPAS1 NPEPL1 NPFFR2 NPHP4 NPTXR NPY NR2F6 NREP NRGN NRSN1 NRTN NRXN3 NT5M NTF4 NTN3 NTNG2 NUAK1 NUAK2 NUDT14 NUDT8 NUGGC NUP62CL NXN NXPH2 NXPH4 NYNRIN OAT OAZ2 OBSL1 OCA2 ODAD1 ODAD3 OGDHL OGFOD3 OLFML1 OLFML3 OPHN1 ORMDL3 OTOG OXTR P2RX4 P3H2 P3H3 P4HTM PACSIN3 PAEP PAGR1 PAK5 PALM PANK3 PAPPA PAPSS2 PAQR4 PAQR7 PAQR8 PARP10 PAX8 PBK PBXIP1 PC PCBD1 PCBD2 PCDH15 PCED1A PCK1 PCLO PCNX2 PCOLCE PCP4L1 PCSK1N PCSK9 PCYT1B PDE1A PDE3A PDE3B PDE4B PDE4DIP PDE7B PDGFD PDK2 PDK3 PDPR PDXP PDZD2 PDZK1IP1 PEG3 PELI1 PELI3 PER1 PEX11G PEX5 PEX5L PFKL PGAM2 PGAP2 PGAP3 PGBD5 PGLYRP2 PGM5 PHF13 PHF21B PHKA2 PHLDA3 PHLDB3 PHYHIP PIGS PIK3CD PIK3IP1 PIK3R6 PIM2 PIM3 PINK1 PIP5K1B PIP5K1C PITPNM3 PITX3 PKD1L3 PKP2 PKP3 PLA2G3 PLA2G6 PLBD1 PLCB4 PLCL1 PLCL2 PLEKHB1 PLEKHD1 PLEKHF1 PLEKHG5 PLEKHG6 PLEKHH3 PLIN1 PLIN4 PLP1 PLPP2 PLPP7 PLXNA4 PMVK PNCK PNOC PNPLA3 PNPLA6 POC1B PODNL1 PODXL2 POLE4 POMC POMGNT2 POPDC2 PORCN POU2AF3 PPARA PPFIA2 PPFIA3 PPFIA4 PPIL6 PPM1F PPP1R14A PPP1R1B PPP1R36 PPP1R3D PPP1R3E PPP1R3F PPP1R3G PRDM8 PRDX5 PRELP PRICKLE2 PRKAG3 PRKCZ PRKN PROB1 PROP1 PRR15 PRRG3 PRRT1 PRRT3 PRSS16 PRSS22 PRSS27 PRUNE2 PRX PRXL2B PSAP PSD PTGER3 PTGFR PTHLH PTK7 PTN PTPN12 PTPN18 PTPRF PTPRS PTPRU PTX3 PXDN QSOX1 QTGAL RAB11FIP1 RAB11FIP5 RAB3A RAB3IP RAB40B RAB4B RABAC1 RAI2 RAMP3 RAPGEFL1 RARB RASL11A RASSF7 RBCK1 RBM11 RCAN2 RCVRN RDH11 RDH12 RDH14 REEP6 RELL2 RENBP RERG RFLNA RFLNB RGCC RGL3 RGS2 RGS9 RGSL1 RHBDL1 RHCG RHPN1 RIC3 RIMKLA RIPK4 RLN2 RMI1 RNASE4 RNASEH2C RND1 RND2 RNF122 RNF135 RNF152 RNF181 RNF208 RNF32 ROM1 ROMO1 ROR2 RPL30 RPL31 RPL38 RPL39 RPLP2 RPP25 RPS16 RPS19 RPS21 RPS28 RSPO2 RTN1 RUNDC3A RUNX2 RUSC2 RYR3 S100A1 S100A12 S100A14 S100A16 S100A8 S100A9 S100B S1PR5 SAC3D1 SACK1D SACK1F SAG SAMD14 SARDH SAT2 SBK2 SCAP SCARA5 SCARB1 SCARF2 SCG3 SCML2 SCN2B SCN3B SCN4B SCN7A SCP2 SCRN1 SCRN2 SCUBE1 SDC1 SDF2L1 SDF4 SDR16C5 SDR39U1 SEC14L2 SELENOM SEMA3B SEMA3F SEMA4C SEMA5A SERF2 SERPINI1 SERTM1 SESN3 SEZ6L2 SFMBT2 SFRP1 SFRP2 SFRP5 SFT2D2 SFXN2 SFXN5 SGPP2 SGSM1 SGTB SH3BGR SH3BP5 SH3RF2 SHANK1 SHANK2 SHD SHPK SHROOM1 SIAE SIGIRR SIGLEC15 SKIDA1 SLC12A5 SLC12A9 SLC16A3 SLC16A8 SLC17A7 SLC19A1 SLC1A3 SLC1A5 SLC22A17 SLC24A4 SLC25A29 SLC25A47 SLC26A2 SLC26A7 SLC27A1 SLC27A2 SLC27A4 SLC28A2 SLC29A2 SLC2A11 SLC30A4 SLC30A8 SLC34A2 SLC35C1 SLC35D1 SLC35F5 SLC35G6 SLC39A4 SLC45A1 SLC46A1 SLC5A10 SLC5A2 SLC60A1 SLC60A2 SLC68A1 SLC6A4 SLC7A3 SLC9A6 SLCO4C1 SLFNL1 SLIRP SLITRK1 SLPI SLX1A SLX9 SMAD6 SMDT1 SMIM1 SMIM7 SMPD1 SMPD2 SNAI2 SNAP25 SNAPIN SNPH SNRNP25 SNTB1 SNX21 SNX31 SNX32 SNX33 SNX8 SOBP SORBS1 SORCS1 SOST SOX12 SOX13 SP7 SPARC SPATA13 SPATA20 SPATA2L SPATA3 SPEF2 SPHKAP SPIDR SPINK2 SPRED3 SPRY3 SPSB2 SPTLC3 SQLE SREBF2 SRPX SRXN1 SSPN SSTR2 ST6GAL2 ST6GALNAC5 ST6GALNAC6 ST8SIA4 STAB2 STAR STARD10 STARD13 STEAP1 STEAP2 STIM1 STK33 STOX2 STX1B STXBP6 SUGCT SULF1 SULF2 SULT4A1 SUOX SUSD1 SV2B SVBP SVEP1 SYBU SYNGR3 SYNGR4 SYNM SYP SYT10 SYT11 SYT12 SYT13 SYT2 SYT3 SYT5 SYTL2 SYTL3 TAC3 TACR2 TACSTD2 TARS3 TBC1D16 TBC1D4 TBKBP1 TCEAL1 TCEAL2 TCEAL3 TCEAL6 TCN2 TDRD1 TDRD12 TDRKH TECPR2 TECTA TEKT1 TEN1 TENM3 TENT5B TENT5C TERT TESC TF TGFBR1 TGFBR3L TGM2 THAP8 THPO THRA THY1 TIAM1 TIE1 TINAGL1 TLE2 TLN2 TLR5 TM7SF2 TMED3 TMEM101 TMEM107 TMEM117 TMEM125 TMEM132A TMEM134 TMEM141 TMEM143 TMEM145 TMEM14A TMEM151A TMEM151B TMEM158 TMEM160 TMEM176A TMEM184A TMEM200B TMEM205 TMEM221 TMEM229B TMEM255A TMEM255B TMEM256 TMEM258 TMEM278 TMEM38A TMEM42 TMEM45A TMEM52 TMEM54 TMEM59L TMEM61 TMEM63C TMEM74 TMEM9 TMEM91 TMSB15A TMTC1 TMTC4 TNFSF12 TNNI3 TNNT1 TNRC18 TOMM7 TOR1AIP2 TP53I11 TPRG1L TPST1 TPST2 TRAF7 TRAPPC2L TRAPPC5 TRARG1 TRH TRHR TRIM32 TRIM46 TRIM63 TRIM72 TRNP1 TRPV4 TSC22D3 TSC22D4 TSHZ3 TSLIG3C TSPAN17 TSPAN33 TSPAN7 TSPO2 TSPOAP1 TST TSTD1 TTBK1 TTC38 TTC9 TTR TUB TUBA8 TUBB3 TUBB4A TUSC1 TWIST2 TXNDC16 TYRO3 TYSND1 U2AF2 UBC UBL3 UBTD1 UHMK1 UMODL1 UNC13C UNC45B UNC5A UNC5CL UNC79 UPK3A USH1G USP18 VAMP1 VAMP5 VANGL2 VASN VAT1L VAV2 VAX2 VCAN VEGFA VKORC1 VLDLR VNN1 VPS26A VPS37D VSTM2L VWA1 VWA5A VWF WASF3 WBP1 WDFY1 WDR17 WDR54 WDR6 WDR90 WFDC1 WFDC3 WFS1 WHRN WNK4 WNT5A WNT9A XRRA1 YDJC YIPF6 YPEL1 YPEL4 YPEL5 ZBBX ZBED2 ZBED3 ZBTB12 ZBTB16 ZBTB4 ZBTB7B ZC3H12D ZCWPW1 ZDHHC1 ZFAND4 ZFP36L2 ZHX3 ZMAT1 ZMAT5 ZMYND10 ZMYND12 ZNF185 ZNF212 ZNF213 ZNF362 ZNF366 ZNF398 ZNF423 ZNF428 ZNF474 ZNF500 ZNF503 ZNF514 ZNF579 ZNF628 ZNF771 ZNF787 ZNF790 ZNF865 ZNFX1 ZNHIT2 ZNRD2 ZNRF1 ZPLD1
Column: oncotarget-08-96588-s002.xls-Up-regulated_genes-Symble
Caption: 2193 genes were up-regulated and 1218 genes were down-regulated (Detailed information was shown in **Supplementary Files 1**)

Genes (787): AATF ABCB1 ABCC9 ABCE1 ABHD17C ABLIM3 ABRA ACSL5 ACSM3 ADAM8 ADAMTS3 ADAMTSL4 ADGRG2 ADGRG6 ADGRL4 AFAP1L1 AGBL3 AGPAT5 AHCTF1 AHR AHRR AKAP5 ALAD ALOX12 AMD1 AMELX AMMECR1 AMPD3 ANGPT2 ANGPTL1 ANGPTL3 ANKRD12 ANKRD34B ANKRD49 ANO5 ANXA2R ANXA9 AP3M1 APBB1IP AQP9 AREG ARG1 ARHGAP21 ARHGAP28 ARID4A ARL13B ARL5B AS3MT ASPA ASPN ATAD2B ATAD5 ATP10A ATP13A3 ATP1B1 ATP1B3 ATRX AXL B2M BAALC BACH2 BAIAP2L1 BAZ1A BBOX1 BCL9 BFSP1 BLOC1S6 BMAL1 BMP2 BMP2K BMS1 BOLA2B BORA BPGM BRD10 BRIX1 BZW1 C4BPA C6 C9 CA2 CACHD1 CAD CASP10 CAVIN2 CBARP CBLL1 CCDC112 CCDC137 CCDC38 CCDC59 CCDC66 CCDC86 CCDC88A CCL1 CCL23 CCL4 CCN1 CCN2 CCNYL1 CCT5 CCT6A CCT8 CD101 CD163L1 CD200 CD209 CD274 CD300C CD44 CD5L CD79A CDC40 CDH3 CDK17 CEBPZ CEP126 CEP83 CEP85L CEP95 CGRRF1 CHN2 CHST7 CIAO2B CITED2 CLDN6 CLEC20A CLINT1 CNBP CNIH4 CNOT10 CNTN5 CORO1A COTL1 CPED1 CPLX4 CREB5 CRYM CSE1L CSF2RA CSNK2B CTNNAL1 CXCL10 CXCL2 CXCL9 CYP1A1 CYP20A1 CYP4V2 CYRIA CYRIB CYYR1 DAB2 DCLK1 DCPS DDX1 DDX10 DDX18 DDX21 DDX39A DDX52 DGKH DHX57 DIS3 DKC1 DMAC2 DNAJC21 DNAJC24 DNTTIP2 DPH3 DUS4L DUSP5 DXO DYRK3 E2F4 ECD ECM1 EFCAB5 EGR1 EGR2 EGR3 EIF2A ELK3 ELL2 EMP3 ENTPD3 EPB41L2 EPB41L4B EPHA5 ERCC1 ERCC8 EREG ERG ERI1 ERI2 ERICH1 ERICH3 ESF1 ETS1 ETS2 EVI2A EXOC6 EXOSC10 EXOSC9 F2 FAM171B FAM184B FAM222B FARS2 FASTKD5 FBLN5 FBN2 FBXL22 FBXO4 FBXO7 FCF1 FERMT1 FGF18 FGF2 FIBIN FIP1L1 FKBP4 FLT1 FNBP1 FOSL1 FOXN2 FRY FSTL5 FTSJ3 FUBP1 FXYD5 G3BP1 GABRA4 GABRA5 GASK1B GATAD1 GCNT7 GDNF GDPD3 GEMIN2 GEMIN5 GGPS1 GHRL GJC1 GLI2 GLRX GNL2 GNL3 GNPNAT1 GNRH2 GPATCH4 GPC4 GPCPD1 GPNMB GPR132 GPR183 GPR88 GPRC5A GRIP2 GSPT1 GSTO1 HAND2 HCN1 HCN4 HDAC9 HEATR1 HEY2 HIF1A HIVEP3 HMGA1 HMGA2 HNF1A HNRNPDL HNRNPH1 HNRNPH3 HOMER1 HPRT1 HR HSPA4 HSPA8 HSPH1 HTR2B HUNK HUS1 IER3 IFITM3 IFNE IFRD1 IFRD2 IGFBP3 IHH IL10RA IL18 IL1A IL2RG IL33R IMPDH2 INIP INPP1 INTS12 INTS13 INTS4 IPMK IPO4 IPO5 IPO7 ITGA2 ITGB8 ITPRIP JAG1 KATNA1 KBTBD2 KCNA1 KCNA3 KCNA5 KCNK9 KCNRG KDELR2 KDM1B KDR KIAA0408 KIF2A KIT KLB KLF2 KLF4 KLF6 KLHL41 KLHL6 KMT2E KPNA2 KRAS KRI1 KRR1 KTI12 LARGE2 LARP1B LDHC LEF1 LEPR LGR5 LIFR LIPH LIX1 LMAN1 LMCD1 LMNA LPAR6 LRCH3 LRFN2 LRFN5 LRIG3 LRP12 LRP4 LRPPRC LRRC59 LRRC8C LRRFIP1 LSAMP LTV1 LXN LYAR LYSMD2 MAGOH MAK16 MALT1 MAML3 MAN1A1 MAP1B MAP2 MAP3K5 MAPK1IP1L MAPK3 MAPK8 MARCO MBNL1 MDGA2 MDM2 MED14 MED4 MEF2C MEST MET METTL1 MEX3C MFN1 MFSD2A MFSD8 MLLT11 MLNR MMD MMP1 MMP16 MMP3 MNMIP1 MPHOSPH10 MRGBP MRO MRPL1 MRPL12 MRPL22 MRPL48 MRPL51 MRPS30 MRTO4 MS4A7 MTAP MTERF3 MTHFD2 MTMR12 MTPAP MTRF1 MYADM MYB MYBBP1A MYC MYO18A MYOCD N4BP2L2 NAA25 NAA30 NABP1 NANOG NANP NAP1L2 NAT10 NCBP1 NCOA7 NDEL1 NDP NDUFAF4 NDUFAF6 NECAP1 NECTIN3 NEGR1 NEXN NFAT5 NFATC2 NFE2L3 NFIB NFKBIA NFXL1 NGEF NHP2 NIFK NIN NIP7 NLRC5 NMD3 NOC2L NOC3L NOC4L NOCT NOL10 NOL11 NOLC1 NOP2 NOP58 NOP9 NPBWR1 NPM1 NPM3 NRBF2 NRIP1 NSA2 NSUN3 NTM NUFIP1 NUP155 NUP160 NUP188 NUP210 NUP54 NWD2 ODC1 OLR1 ORC4 ORC5 OSBPL3 OSM OXSR1 PAICS PAK1IP1 PALB2 PALMD PARP8 PCDH17 PDCD11 PDE1B PDE8A PDGFC PDLIM4 PDSS1 PDZRN4 PFAS PHLDA1 PHLDB2 PHYKPL PLAA PLAC8L1 PLCXD3 PLIN2 PLK3 PLN PLPBP PLPP5 PLPPR5 PLXNC1 PMPCA PNO1 PNP PNPT1 POLR1G POLR3D POSTN PPAN PPARG PPID PPIG PPIL4 PPP1R12A PPP1R15B PPP1R1A PPP2CA PPP2R3A PPP4R3A PPRC1 PRDM1 PRELID3B PRKAA1 PRKG2 PRL PRMT5 PRPF3 PRPF40A PRRC1 PRRC2C PRSS12 PRSS48 PSMB2 PSMB3 PSME3 PSMG2 PTBP3 PTGDR2 PTGER2 PTGES3 PTGS2 PTMA PTP4A2 PTPN2 PUM3 PUS3 PUS7 PUS7L PUSL1 PWP1 QTRT1 RAB27B RAB30 RAB5A RAC3 RAI14 RASGEF1C RASSF6 RASSF8 RBM14 RBM19 RBM25 RBM27 RBM28 RBM41 RBMS1 RCL1 REP15 RGS20 RGS4 RGS7BP RHAG RHPN2 RIN1 RIOK2 RIPPLY3 RNF217 RNH1 ROR1 RPAP3 RPF2 RPIA RPL7L1 RRN3 RRP12 RRP8 RRS1 RSL1D1 RSPRY1 RSRC1 RYK S100A10 SACK1B SACK1C SAMD1 SAMM50 SAMSN1 SCAF4 SCLT1 SEC23B SEC24A SELENOP SELL SEMA3E SEMA7A SERPINB2 SERPINB9 SET SH2D5 SHISAL2B SHLD2 SHROOM4 SIMC1 SLAMF7 SLC12A2 SLC16A6 SLC20A1 SLC22A14 SLC25A53 SLC2A1 SLC35C1 SLC4A5 SLC4A7 SLC51A SMAGP SMNDC1 SNAI1 SNRPA SNRPF SOX9 SPATA21 SPINK5 SPN SPRY1 SPRY2 SPRY4 SPTSSB SPTY2D1 SRFBP1 SRM SRPK3 SRRM1 SSB SSRP1 STAC3 STAG1 STAT5A STK39 STOML3 SV2C SYN3 SYNCRIP SYNE3 SYNPO SYPL2 SYTL4 TAC1 TAF1D TAF2 TAF4B TAF5 TAF9 TAGLN3 TAMM41 TBC1D8B TBK1 TCEA3 TCERG1 TCF21 TCF7 TCF7L1 TCP1 TEFM TFAM TFB2M TFEC TGDS TGFBI TIAM2 TIMM10 TIMP3 TIPIN TJP2 TKTL1 TM4SF1 TMED6 TMEM150C TMEM184C TMEM26 TMEM39A TMOD1 TNFRSF11B TNFRSF18 TNFRSF9 TNFSF4 TNIK TOB1 TOGARAM2 TOP1 TOX TOX3 TP53TG5 TPD52L1 TRA2B TRAK2 TRDMT1 TRIM47 TRIP4 TRIT1 TRMT11 TRMT5 TRMT61A TRPC4 TRPC6 TRPC7 TSEN15 TSLP TSPAN12 TSPAN13 TTC27 TTC4 TTC9C TUBA1C TYW5 UAP1 UBE2M UCP2 UFM1 URB2 USH1C USP10 USP13 USP44 UTP15 UTP20 UTP25 UTP3 UTP4 VARS1 VDAC2 VGF VGLL3 VIL1 VILL VIRMA VPS37A VWA3A WASF1 WASL WDR3 WDR36 WDR43 WDR64 WDR75 WDR89 WNT5B WNT7B WWP2 XCL1 XCR1 XPO5 XTBD1 YARS1 YY2 ZBTB2 ZBTB20 ZDBF2 ZDHHC14 ZDHHC21 ZFP62 ZNF22 ZNF280C ZNF300 ZNF326 ZNF385B ZNF385D ZNF597 ZNF639 ZNF782 ZNF79 ZNF829
Column: oncotarget-08-96588-s002.xls-Down-regulated_genes-Symble
Caption: 2193 genes were up-regulated and 1218 genes were down-regulated (Detailed information was shown in **Supplementary Files 1**)

Genes (19): ANGPT2 AREG BBOX1 CEBPB CHST9 CXCL10 CXCL12 CXCL9 HKDC1 IGFBP3 NRSN1 PGM5 PLIN4 PPP1R3G RLN2 SCARA5 SERPINB9 TKTL1 TNFRSF11B
Column: oncotarget-08-96588.nxml--Gene_Name
Caption: obtained 51.84 Gb of clean data from six libraries. A total of 64809040, 64799480, 7**3**  Top ten up-regulated and down-regulated genes in porcine GCs during agingUp-regulatedCEBPBRLN2PGM5PLIN4CHST9NRSN1SCARA5HKDC1PPP1R3GCXCL12Down-regulatedTNFRSF11BIGFBP3CXCL9ANGPT2BBOX1SERPINB9AREGTKTL1RU2BCXCL10

Paper: PMC5722506
